Paper: PMC5490186
Source: Rummagene, which extracts columns of genes from supplementary tables. Genes are given as human symbols even where the study used another organism, and not in the table's order.

Column: 12859_2017_1732_MOESM11_ESM.docx-0-Gene
Caption: analysis. We annotated these SVASEs by ANNOVAR and found 28 related genes (Additional file **11**)  Genes of 65 common SVASEs in new splicing events identified by ISVASE for four samples. (DOCX 12 kb)
Genes (10): DNER, HLA-A, HLA-C, HLA-G, KIAA0825, LCORL, PLAC8, PRRC2C, SLC47A1, SORBS2

Column: 12859_2017_1732_MOESM11_ESM.docx-0-Gene_1
Genes (9): ACACA, AHNAK2, GABRG3, HLA-B, HLA-F, LMO7, NT5C2, SDF4, TP53TG3

Column: 12859_2017_1732_MOESM11_ESM.docx-0-Gene_2
Genes (5): CFAP45, HFE, NFYB, PROS1, XPO7
